Paper: PMC11542025
Gene lists read by software from the paper's tables and supplementary files (Rummagene). Names were converted to human gene symbols, whatever the organism studied; row order is not kept.

Column: 41467_2024_53968_MOESM1_ESM.pdf-0-Sub_ID_1
Genes (10): C7 C6 C12orf57 C9 PLAC8 C2 C5 C3 C4A SUPT20H
